Source: Rummagene, which extracts columns of genes from supplementary tables. Genes are given as human symbols even where the study used another organism, and not in the table's order.

Genes (334): ACSL6 ACTN4 ADIPOR1 AHSP AKAP19 ALAS2 ALDH2 ALDH5A1 AMFR ANK1 ANKRD44 ANO6 ANPEP AP2B1 ARG2 ARHGAP30 ARHGEF12 ARHGEF40 ARL1 ARL4A ARPC5 BCL2L1 BCL2L13 BLOC1S6 BLVRB BMAL1 BNIP3L BPGM C21orf91 C9orf40 C9orf78 CA1 CA2 CAMKK2 CAT CCND2 CCNG1 CCT3 CD300LF CD36 CD52 CDKN1C CEP20 CISD2 CLDN5 CLIC2 CLPP CMAS CMBL CMPK2 CMTM5 CNIH4 CNOT3 CNPY3 COG1 CORO1C CPD CPPED1 CPVL CREG1 CSGALNACT1 CTNNAL1 CTSB CXorf38 CYB5A CYB5R1 CYB5R3 CYFIP2 DAP DAP3 DBR1 DCAF12 DCK DCUN1D1 DDX60 DERL2 DIP2A DMTN DNAJC6 DPCD DPM2 DPP4 DSTN ECI2 EFHD2 EIF2A EIF3L EIF4E2 EIF5 ELL2 ENKUR ENTPD1 EPB41 EPB42 EPSTI1 ERAP2 ETNK1 F2R FAM149B1 FAN1 FAXDC2 FBXO7 FECH FGR FIS1 FKBP5 FLCN FNBP1L FOXO4 FURIN GAPVD1 GCC2 GCLC GID4 GLIPR2 GLRX5 GMPR GNAS GNL2 GPR171 GPR183 GPX1 GRPEL1 GSPT1 GYPA GYPB HAGH HBB HBD HBM HBQ1 HCK HDAC4 HECA HERC5 HERC6 HMBS HPS1 HSDL2 ICOS IFI27 IFI6 IGF2BP2 IGSF6 IL12RB1 IL6R ISCA1 ISCU ISG15 JAZF1 KANK2 KEL KIF21B KLF1 KMO LCN2 LGALS3 LHFPL2 LIN7C LNX2 LRRC8A LST1 LXN LYL1 LYZ MACROH2A1 MAL MAML2 MAP2K3 MAP3K3 MAP4K5 MAPKAPK3 MARCHF6 MARCHF8 MARK3 MBNL3 MED16 MFF MFN2 MIMS2 MPP1 MRPS15 MRPS18B MXI1 MYL4 MYO1F NAPA NDUFB5 NFE2 NINJ1 NME4 NOLC1 NPL NPRL3 NSD1 NSUN3 OAT OAZ2 ODC1 OSBP2 OSTC OTULINL PAIP2 PAPOLA PARP8 PBX1 PCGF5 PCTP PECAM1 PIK3CD PIK3CG PINK1 PITHD1 PLP2 PNP POC1B POLL PPM1A PPM1F PPP1CB PRDX4 PRR14L PSME4 PTPRC QDPR R3HDM4 RAB6A RASSF5 RBM38 RCL1 RCOR3 RGS10 RHCE RHD RHOG RHOU RIOK3 RIPOR2 RNF10 RNF123 RNF14 RNF182 RPAIN RPN2 RSAD2 RSL24D1 RUNDC3A SAMD9 SAMHD1 SCAF8 SCYL2 SEC62 SELENBP1 SELENOS SELPLG SERPINA1 SERPINI1 SESN3 SH3BGRL SH3GLB2 SIAH2 SIGLEC10 SKP1 SLC18B1 SLC22A4 SLC25A37 SLC2A1 SLC4A1 SLC6A8 SLC7A5 SMCO4 SNCA SOX6 SQSTM1 SRPK2 SRXN1 SSBP3 STK4 STOM STOML2 SYK SYNE2 TAB3 TAL1 TANGO2 TANK TAOK3 TBPL1 TCF7L2 TENT5C TERF2IP TFDP1 TFDP2 TFRC THOC7 TIAL1 TIPARP TLCD4 TMCC2 TMEM14B TMEM158 TMEM39B TMEM50B TMOD1 TNIP1 TNPO1 TNRC6B TOP1 TPGS2 TPM1 TRAK2 TRAT1 TREML1 TRIM58 TSPAN5 UBE3B UBQLN1 UBXN6 UROD USP12 UTP14A VIM VPS33B VPS8 WBP2 WIPF1 WLS WNK1 XK XRN2 YIPF6 ZER1 ZNF346 ZNF641
Column: pone.0199461.s002.xlsx-DEGs-Unnamed_2
Caption: overexpressed and 111 underexpressed genes satisfying the significance threshold of FDR < 0.05 (see **S2 Table**)  Complete list of differentially-expressed genes obtained from the meta-analysis.(XLSX)  Click here for additional data file

Genes (29): ACTN4 BCL2L1 BLVRB CAMKK2 CAT CCND2 CD36 EIF5 F2R FOXO4 FURIN GNAS GPX1 HDAC4 ICOS IL12RB1 IL6R MAL MAP2K3 MAPKAPK3 PAPOLA PECAM1 PTPRC SKP1 SYK TANK TFDP1 TIAL1 UBQLN1
Column: pone.0199461.s006.xlsx-BIOCARTA-PATHWAYS-Unnamed_3
Caption: were identified by means of both geneXplain and EnrichR tools (full results are in **S6 Table**)  Gene set enrichment analyses of biological processes and metabolic pathways using multiple tools.(XLSX)  Click here for additional data file

Genes (20): ADIPOR1 ANK1 CAT DMTN EIF4E2 FLCN HDAC4 HMBS IL6R MAPKAPK3 MXI1 NFE2 PBX1 PIK3CD PIK3CG PTPRC SOX6 STK4 TAL1 TCF7L2
Column: pone.0199461.s004.xlsx-atSNP_analysis-Unnamed_4
Caption: SNPs affect binding affinity of TFs for their target promoter (full results are in **S4 Table**)  The rSNPs located in the promoter region and altering TF-binding sites’ affinity identified by the atSNP R package.(XLSX)  Click here for additional data file

Paper: PMC6034806
